Paper: PMC13801837
Gene lists read by software from the paper's tables and supplementary files (Rummagene). Names were converted to human gene symbols, whatever the organism studied; row order is not kept.

Column: v1.xml-Table_1-Formulated_Code; v1.xml-Table_3-Formulated_Code
Genes (11): F9, F10, F3, F5, F11, F12, F7, ATP5PF, MAMLD1, F8, F2
